Paper: PMC12639608
Gene lists read by software from the paper's tables and supplementary files (Rummagene). Names were converted to human gene symbols, whatever the organism studied; row order is not kept.

Column: main.nxml-Table_1-Gene_name1
Genes (6): ACADL, ACOX1, ACSL1, ACSS2, CPT1A, GAPDH
